Gene lists read by software from the paper's tables and supplementary files (Rummagene). Names were converted to human gene symbols, whatever the organism studied; row order is not kept.

Genes (908): ITPA, ST7L, HASPIN, C2CD5, RTL1, TUBB6, SELENON, PPP2R3C, STAT6, AAGAB, KMT5A, HADHA, GCLC, GDPD5, CCDC8, TCP11L1, HS2ST1, ZNF420, PLD2, KCNK6, ACP6, RBBP6, PEX5, DECR2, ZNF391, DLG2, KLK3, FBXO45, DPF2, CHKB, TMEM50B, RPL37A, HMBOX1, LTBR, NFYB, KDELR2, LZIC, TEFM, AARS1, AFTPH, SGPP2, SAMD12, BTN3A2, DNAJC28, NRBP2, AK4, TTC21A, MDGA1, NT5C3B, PM20D2, ATP5IF1, IRF2BPL, RTTN, APOLD1, SPMIP7, SPI1, BSPRY, LCMT1, ZSWIM1, RPL37, BCL7A, VAC14, GPR156, ACOT4, TMEM200A, MOAP1, TLR10, OXNAD1, SHISA7, CRYZ, C1RL, MYO1B, SCCPDH, ZNF586, BEGAIN, VPS33A, ITPRID1, VASH1, LRRC61, CIBAR2, IFNAR2, TMEM120B, NUCB2, SLC22A12, ZNF566, EMC9, SIAH1, CNN2, ARNT, B4GALT2, SWAP70, ZNF83, MYO3B, ATP5MJ, SLC35D4, CXCL3, GNPTAB, S100A13, PDXDC1, DDX49, TRAF3IP3, FDX1, MRPL14, TMEM245, TMEM106B, WDR17, MCM9, DYNC2I1, GCN1, CHI3L2, DICER1, TIMM10, C12orf60, SPINT2, ADTRP, NUP37, TRAF5, ULK3, MCCC2, COMMD2, SPINDOC, MRPL43, POFUT3, HAPSTR1, RAD54L, FCRLA, NARF, ATP23, RPL36AL, TPRG1L, CAPZA1, CAMKK2, FLVCR1, NLRC4, GGACT, KYNU, SPEF2, EBPL, ARF3, DENND11, TRIM44, SERPINA1, ST3GAL4, N4BP2L2, ERCC6L2, TIMM29, B4GALT1, GNG2, ZNF605, HELLS, ZNF787, SSC4D, CAV2, NTPCR, COL24A1, TPCN2, ORMDL1, CEP44, RUFY2, ALG8, BIRC7, CBS, LIAT1, REPIN1, SLC27A5, ECSIT, ZDHHC1, CD86, EPB41L4A, MRPL41, PPP1R3B, SH3TC1, KHDRBS3, FGR, IKZF1, APP, PAM, CEP43, TRIM38, SLC4A5, SLC19A2, DHX58, NSUN4, UBQLNL, SAXO4, HMSD, ERP27, TMIGD3, CLBA1, ACOD1, KIF16B, MCC, MLLT3, SPSB2, SIRAL2, TRPM7, ATP5MK, SCRN2, SLC23A1, NAPRT, KLHL27, KDM1B, RMI2, ZNF30, GPR108, IRAK1BP1, TSPAN10, TCHH, PGPEP1, GRIK4, NPTX1, FAS, DCAF4, FRMD3, EAF2, HEATR6, ZBTB26, SLCO1B3, TMEM220, ADCY9, RALB, TIPRL, PAAF1, MELTF, BLK, EEF1AKMT3, KLKB1, BCAS1, DRC8, WDTC1, KBTBD12, SLC12A7, ACOX3, RALGAPA1, CDIP1, CWF19L2, FBXO28, YTHDF1, MUC20, PSMG4, EXOSC7, COXFA4L2, UBA52, KCNMB1, MAP3K2, MUC6, CCP110, ANGPTL4, GTF3A, CRK, SLC1A4, CCDC86, NUDT7, PDLIM2, SPATC1L, CORO2A, CCDC137, NT5DC3, ZFYVE21, TBC1D20, MED29, NAA35, TCEA1, LRRC1, MANEAL, CTTN, FBXO11, PPARG, CHMP4C, METTL6, NAMPT, UROS, GNPDA2, SOS1, PRSS37, SMG8, MDM4, AHI1, PAXBP1, THAP5, SMU1, ZBTB25, ATL1, HSD17B12, AGO4, NR2F6, KNOP1, MAML1, SP3, GALNT2, ATP8B4, MRPL28, SURF6, ALLC, ODF2, MB21D2, TRA2B, PSMD2, FLT1, PNN, RGS13, INTS14, ZGRF1, TK2, TMEM116, WDR41, SLX4IP, FZD2, CZIB, TMEM107, CRNKL1, DCPH1, ABCC10, HACD3, NOL4, NAP1L5, LRRC23, AP4M1, MEGF9, ABCD4, PLTP, ZXDC, TMEM106A, TTC32, MAPK9, GUF1, CTNNA2, BBS2, FN3KRP, CHIA, FLCN, ZNF124, PHLDB3, TDP1, NUGGC, SEMA7A, NDUFB7, CTSS, ZNF160, ASTE1, OVGP1, ITSN2, TMED1, MED8, SLC16A7, CFAP20, XKR9, KCNN2, MINDY4, DPYSL4, YTHDC2, C1orf115, NT5DC2, FKBP1A, CRLF3, MTARC1, GCAT, TPST1, MAP3K13, CPEB4, PGAP6, EPHB1, IFIT5, C1QTNF3, SLC2A8, PLCB2, ESPNL, MALT1, ATOSB, ANXA1, STIM2, CKB, UGT2B17, COMT, MYO5A, ZNF132, ZBED5, TGFBI, ADPRH, RAMP1, ERAP1, BRCA2, RPTOR, AZIN2, FCSK, ABHD4, FOXA3, RERE, HPF1, ZEB2, ZNF738, CRIPT, PROCR, PAQR8, MLH3, POLR2E, SFT2D1, METAP1D, ENG, MTERF3, BMP8B, PLA2G4C, TAF1B, RLN1, PTPA, POLR3F, RRBP1, THAP6, PKP2, RIN2, LUZP2, CIB1, FTSJ3, MED21, LRRIQ3, WDR86, SFXN4, ZNF268, GSTM1, NKG7, GPR15LG, HDHD3, NUP58, NAAA, TNPO3, EMC8, PGGHG, PCP2, CENPQ, ALDH8A1, MAP2K2, MYRFL, ERAL1, C4orf33, MAVS, EXTL2, SUPT3H, DEPDC5, SIRT3, GPAT3, TTC3, P4HA2, USB1, FRS2, LSM14A, NIPSNAP3B, NTAQ1, TMX4, GSDME, HCLS1, CCDC88B, SRP54, CBLN3, DCAF17, NDRG3, ABHD12, DTNB, FBXO43, SPAG6, NDUFS5, SLC71A2, GPR63, AXIN1, RNF185, HOXB9, CPNE1, EXOC4, RSPRY1, MGAT4B, CLDN14, RAB15, ZMYM2, MAX, CDKL1, TBC1D4, PYGB, JKAMP, NEUROD2, GOLIM4, GALNT14, CLEC20A, ZNF213, CDK5RAP2, MPLKIP, TIMM22, C1orf216, NAPG, SLC25A23, COX7A2L, NUDT2, DNAJB2, CENPL, PPA2, AK9, IVD, POLE4, TTC12, ZNHIT6, SYNGR1, ADI1, C8orf33, SETD9, MYO3A, RPA1, CARD8, TCEANC2, C19orf47, MTARC2, TSGA10, PCYOX1L, CRTAP, FAM167A, TAF4B, BLOC1S2, ACVR2A, LRRC73, PRR18, MTHFS, TDRD3, SPRYD4, GUSB, AKAP10, WDR18, MGME1, FCGR2A, GATB, PEX6, ALOX15B, IPO8, ANKDD1A, RPH3AL, C10orf88, CENPK, RAB14, CD300C, SLC26A1, SNRNP27, ERVK3-1, ACCS, COL4A4, ENTPD1, ACTR1A, AJUBA, TIFA, LIF, TMEM80, CNBD2, MYRIP, BFSP2, AP3S2, SHISA2, NUDT13, CHI3L1, NNAT, RC3H2, FLYWCH2, PAX8, PIEZO2, TMCO5A, EID2B, OR52E4, DIP2B, SYCP2L, RPAP2, ZC2HC1A, SUCLA2, D2HGDH, BPNT1, DPH3, PARP15, PKHD1L1, MR1, DCLRE1B, WDR48, SIM1, CPSF1, F13A1, CRELD2, OTUB2, WFS1, ENC1, NEMP2, ST3GAL3, HOPX, PRR4, EDARADD, NPPA, TSPAN32, AKR1B15, POU2AF3, ZNF701, LRRTM4, PDP2, SDHAF3, CGAS, HNRNPH1, METTL14, CTNS, IVL, LIPT1, CD79A, RPAP1, NQO2, DNAJC12, ZNF211, GAA, PAQR6, LNX2, SERF2, ENOSF1, ATP2B1, SMG7, AGPS, XRCC1, RIGI, TMC8, MASTL, CD151, TSLIG3A, UFSP2, TRAPPC2L, SLAMF7, CELF6, TEKT5, DPP3, ACSF2, MYH3, CSNK1E, POLR2J, MTHFD1L, RNF167, STK25, ZNF189, STAT1, SCN8A, MON1B, CCNG2, AKIP1, STK17A, AKR7L, TRIM47, CCDC174, SOAT1, SF1, DNM1L, HBS1L, EEF1AKMT2, HOXA9, OTULINL, MPEG1, KCTD3, ANG, CDC42SE1, L1TD1, ENTPD2, PHC2, VPS11, RFT1, TSTD1, ALS2, GRAP2, TLNRD1, TOMM34, CLHC1, NHERF1, AIMP1, CEP68, COL5A2, SYT2, B3GLCT, DNAJC3, TMED4, IRF5, CCDC87, VHL, ZFAND2B, ATXN2L, SLC7A7, NSL1, DIPK1A, ST3GAL6, NMRK1, KLHDC10, RAB11FIP4, PGM1, YEATS4, TMEM41B, NDUFA12, EIF2AK1, COL4A1, CCNA1, MXRA7, SLC50A1, SLC5A3, MTG2, SURF1, TRIM4, CIAO1, MKI67, SUMF2, TNFSF9, KLRG1, PIGN, ANKRD65, SNX16, CTSK, TBKBP1, CTSH, TLR1, PRRX1, WASL, ZNF608, TEAD4, DCTN5, IL25, COL2A1, PNOC, ZNF79, PASK, ZNF205, OSCP1, CTBP1, CCND3, RABEP1, ZNF717, ARL4C, GSDMD, EBLN2, ERP44, NXT1, STT3A, RNGTT, PEBP1, DCTD, MOCOS, TBX21, FAHD1, NPLOC4, SERPINB10, MYOM2, TGM2, DNASE1L3, CTU2, EIF2S1, JADE2, ARL14, WARS2, SAYSD1, CRTC2, WBP1L, ZMYND12, PDE4D, TAF4, CFAP91, TIGD7, UTS2, PALD1, DDX60L, PTER, TSG101, MEAK7, TTC39B, MORN4, POLR1A, SPMIP4, ACAT1, FMNL1, ACSF3, CRLS1, VPS37D, SNAP29, ZNF860, LYSMD1, S100A10, MTNAP1, RSPH1, CCDC14, DNPH1, CMPK1, PCNT, PPP3CA, TULP2, CD28, DYM, CPA4, QRSL1, CRYBG1, SYCE3, SNX9, CEP70, AMY2B, DUS3L, GLDC, TP53I3, CCDC73, CCDC112, MTRR, LYLDT1, RAI1, GNA12, OXLD1, ST8SIA5, CCDC32, METTL15, STYXL1, HJURP, SAP30, MYBPC2, LRRC8C, ZCRB1, ZIK1, MAN2C1, SNRPB2, MRPL54, SCAMP5, DOK4, OLFML1, PROCA1, RAB31, MZF1, HABP4, RAD51C, ZKSCAN4, PHYKPL, ACP2, SSBP3, NMNAT3, MIEF2, CHPT1, ZDBF2, MERTK, OCIAD2, MRPL34, CD58, PXDN, APOBEC3B, CGNL1, PRADC1, DAPK3, CTCF, ADGRL2, POLR1E, ATP6V1E2, RPL8, TMEM120A, DENND1B, ZSWIM7, METTL18, DDX60, CD3D, SLC10A2, DTNA, NPHP3, FAAP100, CTNNB1, DTD1, PPP4R4, IGFBP5, CD38, DACT1, FABP6, COLEC12, CD47, TGM5, PNMA8A, SHMT1, SFXN2, THY1, SARDH, THRAP3, MRPL35, TAPBPL, RARRES2, MYBL2, NOL7, TBCK, MCOLN2, HESX1, COPG2, C5orf34, SMIM19, CEACAM21, TAMM41, PHF14, KCNN4, MAP1B, ISOC1, SLC39A4, GPATCH2L, SLC25A28, C11orf21, SLC60A2, PIGP, INPP1, MCM3AP, DHX32, ACTN1, LY86, PXDNL, HYCC2, NUBP2, RCHY1, MTHFSD, ZNF230, SSR3, CCNYL1, C1orf162, HAVCR2
Column: 12864_2013_6999_MOESM3_ESM.xls-Sheet1-Additional_file_3_Cis-_and_trans-_eQTLs_detected_in_the_mixed_HapMap_populations
Caption: Previously, Stranger et al. [2**3**]  Additional file 3: Cis - and trans - eQTLs detected in the mixed HapMap populations. (XLS 201 KB)

Paper: PMC4028055
